Paper: PMC13688972
Source: Rummagene, which extracts columns of genes from supplementary tables. Genes are given as human symbols even where the study used another organism, and not in the table's order.

Column: mmc1.docx-6-Enzyme_Transporter
Genes (6): ABCG2, CES1, CES2, CYP1A2, CYP2J2, CYP3A4
